Source: Rummagene, which extracts columns of genes from supplementary tables. Genes are given as human symbols even where the study used another organism, and not in the table's order.

Genes (10): CFB, C7, C5, C6, C2, CFH, MBL2, C9, CFI, C3
Column: mmc1.pdf-0-Unnamed_0; mmc1.pdf-1-Unnamed_0

Genes (9): MBL2, C2, CFH, C5, CFD, C4A, CFB, CFI, C3
Column: mmc1.pdf-2-Unnamed_0; mmc1.pdf-3-Unnamed_0

Paper: PMC10831269
